Paper: PMC5772053
Source: Rummagene, which extracts columns of genes from supplementary tables. Genes are given as human symbols even where the study used another organism, and not in the table's order.

Column: 41598_2018_Article_19154.nxml--Markers
Caption: We then compared the amounts of various presynaptic (VGLUT1 and VGLUT**2**)  Kruskal-Wallis test output from the analysis of synaptic markers vs. CDR scoresVGLUT1VGLUT2EAAT2PSD95SomatostatinVIAATChATSynaptophysinα-Tubulin
Genes (5): DLG4, SLC17A6, SLC17A7, SLC1A2, SLC32A1
